Gene lists read by software from the paper's tables and supplementary files (Rummagene). Names were converted to human gene symbols, whatever the organism studied; row order is not kept.

Genes (6): UBA7, CENPX, MAB21L3, DIO2, DIO3, ACKR2
Column: DRP2019-6179063.nxml--Diplotype
Caption: keloid patients and control group by comparing every diplotype to the reference one (D1) (**Table 3**)  Association analysis of TP53 diplotypes with keloid in CaucasiansD1D2D3D4D5D6D7D8D9D10

Paper: PMC6881576
